Source: Rummagene, which extracts columns of genes from supplementary tables. Genes are given as human symbols even where the study used another organism, and not in the table's order.

Genes (659): A2M, AATF, ABCA1, ABCA4, ABCA7, ABCB1, ABL1, ACE, ACHE, ACTA2, ACTC1, ADA, ADAM10, ADAM17, ADAR, ADIPOQ, ADORA2A, ADRB2, AFP, AGER, AGT, AGTR1, AKT1, ALB, ANKS1B, APAF1, APBA1, APBA2, APBA3, APBB1, APBB2, APBB3, APC, APH1A, APH1B, APLP1, APLP2, APOA1, APOB, APOC1, APOC3, APOD, APOE, APOL1, APP, AR, ARSA, ASAH1, ATM, ATP13A2, ATP2A2, ATP2C1, ATP5PD, ATP7A, ATP7B, ATXN2, ATXN3, B2M, BACE1, BACE2, BAX, BCHE, BCL2, BDNF, BGLAP, BIN1, BLMH, BMP6, BPTF, BRAF, BRCA1, C3, C4A, C4B, C9orf72, CACNA1A, CACNA1C, CACNA1G, CALB2, CALHM1, CALML5, CAPN1, CAPN2, CASP2, CASP3, CASP7, CASP8, CASP9, CASR, CAST, CAT, CAV1, CAV3, CBS, CCK, CCL11, CCL2, CCL3, CCL5, CCND1, CCR1, CCR5, CCR6, CD36, CD40, CD40LG, CDH1, CDK5, CDK5R1, CDKN1A, CDKN1B, CDKN2A, CDKN3, CETP, CFH, CFTR, CHAT, CHCHD10, CHGA, CHI3L1, CHKB, CHMP2B, CHRNA4, CHRNA7, CHRNB2, CIB1, CLN3, CLSTN1, CLU, CNR1, CNTNAP2, COG2, COL17A1, COL1A1, COL25A1, COL4A1, COL4A4, COL6A1, COMT, COX4I1, COX5A, CP, CR1, CREB1, CREBBP, CRH, CRHR1, CRP, CRYAB, CSF3, CSNK1D, CST3, CSTB, CTNNA3, CTNNB1, CTSB, CTSD, CXCL12, CXCL8, CXCR4, CYBA, CYBB, CYCS, CYP17A1, CYP19A1, CYP27A1, CYP2D6, CYP46A1, DAO, DAOA, DBH, DBN1, DCHS2, DDC, DES, DHCR24, DISC1, DKK1, DLD, DLG4, DLST, DMD, DNAJC13, DNM1L, DNM2, DNMBP, DNMT1, DOCK3, DPYSL2, DRD1, DRD2, DRD3, DRD4, DRD5, DTNBP1, DYNC1H1, DYRK1A, ECE1, EDN1, EDN3, EDNRB, EGF, EGFR, EGR2, EIF2AK2, ELANE, ELN, ENG, ENO2, ENPP1, EPM2A, EPO, EPOR, ERBB2, ERBB4, ERCC2, ERN1, ESR1, ESR2, EXOC3L2, F11, F12, F13A1, F2, F3, F5, F7, FAS, FASLG, FBN1, FGF2, FGF20, FGF23, FGFR1, FGFR2, FGFR3, FN1, FPR2, FRMD4A, FUS, G6PC1, G6PD, GAA, GAD1, GAL, GALC, GAP43, GAPDH, GATA1, GBA1, GCH1, GDNF, GFAP, GGT1, GH1, GHRL, GJA1, GJB1, GLRX, GNAS, GNB3, GNPTAB, GOSR2, GP1BA, GPC1, GPR3, GPT, GRIA1, GRIA3, GRIN1, GRIN2A, GRIN2B, GRIN2C, GRK2, GRM1, GRN, GSAP, GSK3A, GSK3B, GSN, GSTM1, GSTP1, GSTT1, HCRT, HEXB, HFE, HIF1A, HLA-A, HLA-B, HLA-DPB1, HLA-DQA1, HLA-DQB1, HLA-DRB1, HMGB1, HMGCR, HMOX1, HNRNPA1, HNRNPA2B1, HP, HRAS, HRH2, HSD17B10, HSPB1, HSPB8, HSPD1, HSPG2, HTR1A, HTR2A, HTR6, HTRA1, HTRA2, HTT, ICAM1, IDE, IFNG, IFNGR1, IGF1, IGF1R, IGF2, IL10, IL12B, IL13, IL17A, IL18, IL1A, IL1B, IL1RN, IL2, IL21, IL23R, IL2RA, IL4, IL6, IL6R, INS, INSR, IRS1, ITGB3, ITIH4, ITM2B, ITPR1, ITPR3, JAG1, JUN, JUP, KCNIP3, KCTD7, KIF1B, KIF5A, KITLG, KLK8, KRAS, LCAT, LDLR, LEP, LEPR, LIPA, LIPC, LMNA, LMX1B, LPA, LPL, LRP1, LRP2, LRP5, LRP8, LRRK2, LRSAM1, LTA, LTF, MAG, MAOA, MAOB, MAP1B, MAP2, MAP2K1, MAPK1, MAPK14, MAPK3, MAPK8, MAPT, MARK1, MARK4, MBL2, MBP, MDM2, MECP2, MED12, MEFV, MEGF10, MEOX2, MFN2, MIF, MLYCD, MME, MMP1, MMP13, MMP2, MMP3, MMP9, MOBP, MPO, MPZ, MSH2, MSR1, MT-ATP6, MT-CO1, MT-CO2, MT-CYB, MT-ND1, MT-ND2, MT-ND4, MT3, MTHFR, MTOR, MTR, MTRR, MYC, NAE1, NAGA, NAGLU, NAT2, NCF2, NCSTN, NDP, NDRG1, NDUFS4, NDUFV2, NEFH, NEFL, NEU1, NF1, NFE2L2, NFKB1, NGF, NGFR, NHLRC1, NLRP1, NLRP3, NOD2, NOS1, NOS2, NOS3, NOTCH1, NOTCH3, NPC1, NPC2, NPPA, NPPB, NPY, NQO1, NR3C1, NR3C2, NR4A2, NRG1, NRGN, NRTN, NRXN1, NTF3, NTRK1, NTRK2, NTRK3, OGG1, OGT, OLR1, PADI2, PAFAH1B1, PARK7, PAX2, PAX6, PCDH11X, PCNT, PCSK1N, PDCD1, PDGFRA, PDGFRB, PHYH, PICALM, PIK3CA, PIK3R1, PIN1, PINK1, PITRM1, PITX3, PKD1, PLA2G6, PLA2G7, PLAT, PLAU, PLCB1, PLD3, PLP1, PMPCA, POLG, POMC, PON1, PON2, PPARA, PPARG, PPP3CA, PRICKLE1, PRKCD, PRKCSH, PRKN, PRL, PRNP, PRODH, PSAP, PSEN1, PSEN2, PSENEN, PTCH1, PTEN, PTGS1, PTGS2, PTH, PTPA, PVALB, RAB7A, RBP4, RBPJ, RCAN1, REG1A, RELN, REN, RET, RETN, RPS27A, RTN3, RTN4, RTN4R, RUNX1, RYR1, RYR3, S100B, SAA1, SAG, SCARB2, SCO1, SDHB, SDHD, SELE, SELP, SEMA3A, SEMA3C, SERPINA1, SERPINA3, SERPINC1, SERPINE1, SERPINI1, SFTPC, SGCE, SHANK3, SLC11A1, SLC17A5, SLC18A2, SLC18A3, SLC1A1, SLC1A2, SLC1A3, SLC2A1, SLC30A6, SLC39A1, SLC6A2, SLC6A3, SLC6A4, SMAD3, SMAD4, SMARCA2, SMN1, SMPD1, SNAP25, SNCA, SNCAIP, SNCB, SNCG, SOD1, SOD2, SORCS3, SORL1, SPP1, SPTLC1, SQSTM1, SRC, SST, STAT1, STAT3, STH, STK11, STMN2, STUB1, SYNJ1, SYP, TARDBP, TBK1, TBP, TBX1, TERT, TF, TFAM, TFCP2, TFRC, TGFB1, TGFB2, TGFBR2, TH, THBD, TIMP1, TLR2, TLR4, TM2D1, TMED10, TMEM106B, TNF, TNFRSF11A, TNFRSF11B, TNFRSF1A, TNFRSF1B, TNFRSF21, TNFSF11, TNNI3, TOMM40, TP53, TPH1, TPH2, TPO, TREM2, TREX1, TRPM7, TSC2, TTBK1, TTN, TTR, TYMS, TYROBP, UBB, UBQLN1, UBQLN2, UCHL1, UNC5C, VCAM1, VCP, VDAC1, VDR, VEGFA, VHL, VIM, VIP, VLDLR, VPS13C, VPS26A, VPS35, VSNL1, VWF, WT1, XDH, XRCC1, YWHAQ, ZAP70
Column: 7831675.f1.doc-8-Gene_Symbol
Caption: Initial screening of 12 herbs (Table S1). The information about ingredients and targets of Andrographis paniculate (AP), Coptis chinensis (CC), Cortex Phellodendri amurensis (CPA), Lonicera japonica (LJ), Houttuynia cordata (HC), Centella asiatica (CA), and Gardenia jasminoides (GJ) (Tables S2–S8). Target information of AD (Table S9). 34 shared targets for at least 5 herbs and AD (Table S10)  Click here for additional data file

Genes (34): ACHE, AR, BCL2, CASP3, CASP8, CASP9, CAV1, CCND1, CRP, CTSD, EGFR, ERBB2, ESR1, ESR2, F7, GSTM1, GSTP1, HIF1A, HSPB1, ICAM1, IGF2, IL6, MYC, NFE2L2, NOS3, NQO1, NR3C2, PLAU, PON1, PPARG, PTGS1, SELE, VCAM1, VEGFA
Column: 7831675.f1.doc-9-Targets

Paper: PMC7196989
